Paper: PMC10159151
Source: Rummagene, which extracts columns of genes from supplementary tables. Genes are given as human symbols even where the study used another organism, and not in the table's order.

Column: pone.0270614.s009.docx-0-Gene
Caption: Submitted filename: Responses to editor.docx  Click here for additional data file
Genes (5): FABP1 LOX COL3A1 FAS GAPDH
